Paper: PMC10928376
Source: Rummagene, which extracts columns of genes from supplementary tables. Genes are given as human symbols even where the study used another organism, and not in the table's order.

Column: mmc16.pdf-2-ADAM8
Genes (25): ITGB2, KLHL21, ELF2, ZBP1, TMC6, CHTF18, TPO, GCNT2, GPR132, TRAF2, MVB12B, ANKHD1, TRPV3, TBCD, FLNA, SLC49A3, RTEL1, TUBGCP2, SYTL1, FLT4, BGN, PEAR1, RIPOR3, IRF7, MAEA
